Gene lists read by software from the paper's tables and supplementary files (Rummagene). Names were converted to human gene symbols, whatever the organism studied; row order is not kept.

Genes (8): CD19 ITGAM CD44 CD4 SELL CD5 CD14 PTPRC
Column: 12917_2018_Article_1717.nxml--Surface_marker
Caption: All antibodies (described in Table **1**)  Commercially available antibodies screened for cross-reactivity with African lion lymphocytesPBMCCD5CD4CD8βPECD11BCD14CD19CD25CD44CD45RCD62LIgM

Paper: PMC6299994
